Paper: PMC6269992
Gene lists read by software from the paper's tables and supplementary files (Rummagene). Names were converted to human gene symbols, whatever the organism studied; row order is not kept.

Column: molecules-18-11824.nxml--Samples
Caption: The contents of nine compounds, based on their respective calibration curves, were summarized in **Table 5**  Contents of the 9 markers in different Relinqing® samples (ng·mL−1)1G1G2G3G4RSDC1C2C3C4CT1T2T3T4Ttotal
Genes (9): BAG6, C2, C3, C4A, C6orf47, CD4, PRB3, SLC25A5, TBXT
